Gene lists read by software from the paper's tables and supplementary files (Rummagene). Names were converted to human gene symbols, whatever the organism studied; row order is not kept.

Genes (5): PSMA6 PSMB6 PSMB9 PSMC6 PSMD3
Column: metabolites-15-00772.nxml-Table_1-Gene

Paper: PMC12734831
